Paper: PMC12796734
Source: Rummagene, which extracts columns of genes from supplementary tables. Genes are given as human symbols even where the study used another organism, and not in the table's order.

Column: mmc6.docx-0-Gene
Genes (5): EFNA5 EPHA3 JAG2 ROCK1 SMOC2
